Paper: PMC12158522
Gene lists read by software from the paper's tables and supplementary files (Rummagene). Names were converted to human gene symbols, whatever the organism studied; row order is not kept.

Column: main.nxml-Table_1-Antibody
Genes (7): HAVCR2, KLRK1, LAMP1, NCAM1, NCR3, NT5E, PTPRC
